Paper: PMC9606227
Source: Rummagene, which extracts columns of genes from supplementary tables. Genes are given as human symbols even where the study used another organism, and not in the table's order.

Column: Table_3.DOCX-0-Target_gene
Caption: with 6 of 47 zf-C2H2 TFs according to the target prediction analysis shown in **Supplementary Table S3**  Click here for additional data file
Genes (5): INSM2, KLF4, PRDM13, ZFP92, ZNF622

Column: Table_2.DOCX-0-mRNA_1
Caption: differences. The top 10 upregulated and downregulated mRNAs, lncRNAs and miRNAs are shown in **Supplementary Table S2**  Click here for additional data file
Genes (12): AGRP, BSX, CGA, DMBX1, FSHB, HBB, HHLA2, KDM5D, KLHL30, MYOT, SHOX2, ZFY

Column: Table_1.DOCX-0-Gene
Caption: were expressed as fold change using the 2−△△CT method. Primer sequences are showed in **Supplementary Table S1**  Click here for additional data file
Genes (7): GABRA1, LEPR, MT-ATP6, MT-CO2, MT-CYB, NPFFR1, TSHR
